Paper: PMC9414743 (part 5 of 6)
Source: Rummagene, which extracts columns of genes from supplementary tables. Genes are given as human symbols even where the study used another organism, and not in the table's order.

Column: NIHMS1797327-supplement-2.xlsx-DEGs-Cluster1_VS_Cluster2_UP
Caption: which retained an intact clustering ability when compared with the whole transcriptome (Figure 1A; **Table S1**)
Genes (185): ABCA3, ABCC4, ABHD2, ACADL, ACSL3, ADRA2A, AFDN, AFF3, AKAP12, ALB, AMD1, ANG, ANKH, ANKRD30B, APLN, AR, ARHGAP6, ARHGEF26, ARHGEF37, ASRGL1, AZGP1, B3GAT1, BEND4, BMPR1B, BMX, C1orf115, C1orf116, C1orf21, C2orf72, C5, CCDC74B, CFAP69, CHDH, CHRNA2, CITED2, CLGN, CLU, CNKSR3, COLEC12, CPLX1, CPLX3, CRACR2B, CREB3L4, CTNND2, CYP4F8, DCXR, DDC, DIRAS2, DLX1, DNAH5, DOCK8, EPB41L4B, FAM110B, FAM174B, FAM50B, FBRSL1, FBXL16, FBXL7, FKBP5, FOLH1, FOXD4, FYB2, GADD45G, GAMT, GATA2, GC, GCHFR, GGT1, GLYATL1, GLYATL2, GNMT, GREB1, GRIN3A, GULP1, HGD, HOXA10, HOXA11, HOXA13, HOXA9, HPGD, HPN, HSBP1L1, IGF1R, IGFBP2, IL1R1, IRS1, IRS2, IRX3, KLF15, KLK2, KLK3, KLK4, LIFR, LIMCH1, MANEAL, MAOA, MAP2, MBOAT2, MCCC2, MERTK, MLPH, MME, MT1G, MYO6, NCAM2, NEDD4L, NETO1, NFIB, NKX3-1, NUDT8, ONECUT2, OPLAH, OTULINL, PCDHB2, PDE4B, PDE9A, PDK4, PDLIM5, PEBP4, PEX11A, PI15, PLAAT3, PLEKHA6, PMEPA1, PPM1E, PPP1R16A, PRLR, PSCA, PTGFR, RAMP1, RASEF, RHOBTB3, RHOU, RTN1, SCGB1D2, SCUBE2, SELENOP, SGK2, SH3RF1, SHC2, SLC17A4, SLC19A2, SLC22A23, SLC22A3, SLC26A3, SLC2A12, SLC30A4, SLC43A1, SLC43A2, SLC4A4, SLCO5A1, SMPDL3A, SPDEF, STEAP1, STEAP2, STK39, STXBP5L, TBX3, TMED6, TMEFF2, TMEM150C, TMPRSS2, TP53INP1, TRIM36, TSC22D4, TTC7B, TTR, UGT2B17, UNC13B, UNC80, ZBTB16, ZMYND10, ZNF10, ZNF135, ZNF382, ZNF385B, ZNF426, ZNF502, ZNF544, ZNF577, ZNF613, ZNF649, ZNF793, ZNF829, ZSCAN18

Column: NIHMS1797327-supplement-2.xlsx-DEGs-Cluster1_VS_Cluster2_DN
Caption: which retained an intact clustering ability when compared with the whole transcriptome (Figure 1A; **Table S1**)
Genes (389): ADAM19, ADD2, ADGRD1, AGPAT4, AHR, ANO1, ANO3, ANO5, ANXA1, ANXA2, ANXA3, APOBEC3C, APOBEC3G, APOL1, APOL3, APOL6, ARHGAP23, ARHGDIB, ARL15, ARL4C, ARMCX1, ARMCX2, ARSJ, ASCL2, ASS1, B3GNT3, BCAT1, BCHE, BHMT2, BMP4, BMP6, BMP7, BST2, BTN3A2, C12orf56, C12orf75, C19orf33, CALCA, CAMK1D, CASP4, CCL2, CCL20, CCN6, CCNB3, CCND2, CCNJL, CD163L1, CD177, CD200, CD40, CD44, CD58, CD8B, CDH3, CDK6, CEACAM1, CEACAM5, CEACAM6, CES1, CHI3L1, CHST11, CHST15, CHST9, CIBAR1, CKMT2, CLDN1, CLDN10, CLEC2B, CLEC7A, CLIP4, CNGB3, CNN3, COL2A1, COTL1, COX7B2, CPM, CPNE5, CPNE8, CPVL, CRISP2, CSAG1, CSAG2, CSMD3, CSTA, CTHRC1, CTSC, CTTNBP2, CXCL10, CXCL17, CXCR4, CYBA, DAPP1, DDX43, DDX60, DDX60L, DENND2D, DKK3, DMD, DNAH8, DNASE1L3, DOCK11, DPYSL3, DUSP5, EFHD2, ELMO1, ENPP2, ENTPD3, EPB41L3, EPSTI1, ETS1, FABP5, FAM133A, FAS, FBLN1, FBLN2, FBN1, FERMT1, FHL1, FHL2, FSCN1, FSTL5, FXYD5, FYB1, FZD10, GABRA3, GALNT12, GALNT14, GBA3, GBP1, GBP3, GBP4, GDA, GGH, GIMAP2, GINS4, GJC1, GPNMB, GPRC5D, GPX3, GREM1, GREM2, GSDMD, GSTP1, GTSF1, HACD4, HDAC9, HEXA, HEY1, HFE, HLA-A, HLA-DRA, HLA-DRB5, HLA-E, HMGN5, HOXB8, HOXB9, HSPB8, HTR2C, HVCN1, ICAM1, ICAM2, IFI16, IFI27, IFI35, IFI44, IFI44L, IFI6, IFIT1, IFIT2, IFIT3, IFIT5, IFITM1, IFITM2, IFITM3, IGF2BP1, IGF2BP3, IGFBP4, IGFBP7, IKZF1, IL13RA1, IL18, IL1RAP, IL27RA, IL4R, INHBB, INPP5D, INSM1, IPCEF1, ISG15, ITGBL1, JHY, KCND2, KCNN4, KCTD12, KIT, KLK10, KLK11, KRT15, KRT20, KRT222, KRT5, LAMA4, LAMP3, LGALS3, LGSN, LHFPL6, LMCD1, LPAR6, LPCAT2, LRRK2, LY6K, LY96, MAB21L4, MACC1, MAGEA1, MAGEA12, MAGEA2B, MAGEA3, MAGEA4, MAGEA6, MATN2, MBNL2, MCTP1, MDFIC, MKRN3, MMP14, MPPED2, MSN, MUC15, MX1, MX2, MYOF, NCALD, NKD1, NLRP2, NMI, NNT, NQO1, NR3C1, NRK, NTF3, NTN1, OAS1, OAS2, OAS3, OASL, OLFML3, OOEP, PAM, PAPSS2, PARP14, PAX3, PDGFC, PHF11, PHLDA1, PIK3R1, PLA2G4A, PLCG2, PLCL2, PLEKHA2, PLEKHG1, PLS3, PLSCR1, PLTP, PNMA5, POF1B, PPARG, PPP1R14C, PPP4R4, PRDM16, PROX1, PSMB8, PSTPIP2, PTGS2, PTH2R, PTPRO, PYCARD, RAB34, RAC2, RASGEF1A, RBMS1, RET, RGN, RGPD1, RGS1, RGS13, ROBO1, ROR2, RORB, RSAD2, RTP4, S100A14, S100A4, S100A6, S100A9, SAGE1, SAMD9, SAMD9L, SATB1, SCN2A, SDR16C5, SEL1L3, SEMA3D, SEMA3E, SERPINB1, SERTAD4, SFN, SFRP1, SH3BGRL, SH3BP5, SH3KBP1, SHFL, SKAP1, SLC12A1, SLC16A5, SLC16A7, SLC43A3, SLC9A9, SLCO1B3, SLFN11, SLFN13, SLITRK3, SLITRK6, SMTNL2, SNX5, SORL1, SOSTDC1, SOX2, SP100, SP110, SP140L, SPATS2L, SPESP1, SPINK5, SPRR1A, SRARP, SRGN, SSX1, ST6GALNAC2, STAT1, SULT1C2, SULT1C4, SYN2, SYT13, TAFA5, TAGLN2, TBX5, TCF15, TDO2, TGFBI, TGM2, THSD4, TIAM1, TINAGL1, TLR4, TM4SF1, TMEM154, TMEM71, TMPRSS11E, TMPRSS13, TMPRSS3, TMPRSS4, TMSB15B, TNC, TNS4, TP63, TRIM38, TRPM6, TSPAN2, TTC22, TYRP1, UBASH3B, UBE2L6, UBXN10, UGT2A3, VAV1, VSNL1, WDR72, WSCD1, XAF1, XCL1, XG, XYLT1, ZNF257, ZNF469, ZNF662, ZNF711, ZNF750, ZYG11A

Column: NIHMS1797327-supplement-2.xlsx-DEGs-Cluster3_VS_Cluster2_UP
Caption: which retained an intact clustering ability when compared with the whole transcriptome (Figure 1A; **Table S1**)
Genes (841): AACS, ABAT, ABCA12, ABCA3, ABCC8, ABLIM2, ABR, ACAA2, ACSL4, ACTL6B, ACYP1, ADAM22, ADAM23, ADAMTS14, ADAMTS18, ADCY5, ADCYAP1, ADD2, ADGRL3, ADRA2A, AGPS, AGT, AGTPBP1, AHI1, AK1, ALKAL1, AMH, AMIGO2, AMOTL1, AMPH, ANK2, ANKFN1, ANKRD10, ANKS1B, ANO8, ANP32E, AP3B2, APBB2, APLP1, ARHGAP25, ARHGAP33, ARHGEF2, ARHGEF40, ARHGEF7, ARL6IP6, ASCL1, ASPHD1, ASPM, ASRGL1, ASXL3, ATL1, ATP1B1, ATP2A3, ATP2B4, ATP8A2, B3GAT1, BAALC, BACE1, BAMBI, BAZ2B, BCL11A, BCL2, BEND5, BEND7, BEST3, BEX1, BEX2, BEX4, BMP8A, BMP8B, BSN, BSPRY, BTG3, C14orf132, C16orf89, C1QL1, C1orf115, C2CD4B, C2CD4C, CA10, CA11, CA8, CABP7, CACNA2D1, CACNA2D2, CACNA2D3, CADPS, CADPS2, CALB2, CAMK1D, CAMK2B, CAMTA1, CAND2, CASP8AP2, CBFA2T2, CBLN2, CBX5, CCDC150, CCDC82, CCDC88A, CCNE2, CCNJ, CD55, CDC25B, CDC42BPA, CDC7, CDCA8, CDH2, CDH24, CDKAL1, CDKN1A, CDKN1C, CDKN2A, CDKN2C, CDKN2D, CEACAM5, CEACAM6, CEACAM7, CECR2, CEL, CELF3, CELF4, CELSR3, CENPF, CENPV, CENPW, CEP162, CERKL, CFAP61, CHD7, CHFR, CHGA, CHGB, CHN1, CHRNA3, CHRNA9, CHRNB2, CHST1, CIART, CIT, CITED2, CKM, CKS1B, CLGN, CLIC6, CLSTN2, CNKSR3, CNPY4, CNR1, CNRIP1, CNTN4, COL21A1, COL22A1, COQ10A, CORO2B, COTL1, CPE, CPLX2, CRABP1, CRACD, CRMP1, CRTAC1, CRYBA2, CSRP2, CTHRC1, CTNNA2, CTSK, CXCR4, CXXC4, CYP4B1, DACH1, DBH, DBNDD2, DCLK1, DCLK2, DCX, DDC, DEPP1, DISP2, DLGAP1, DLL1, DLL3, DLL4, DLX5, DLX6, DNAI4, DNAJC1, DNAJC12, DNAJC6, DNALI1, DNER, DNM1, DOCK3, DOK6, DONSON, DPY19L2, DPYSL2, DPYSL3, DPYSL5, DRC8, DRD2, DSCAML1, DTNA, DUSP10, DUSP26, DUSP4, DUSP6, DUSP8, DYNLT1, DYNLT2B, ECHDC1, EEIG2, EFR3B, EID2B, ELAVL2, ELAVL3, ELAVL4, ELF4, ELOVL4, ENAH, ENO2, ENO3, ENPP4, ENY2, EPHB1, EPM2A, EPOR, ERC2, ERICH3, ERICH5, ERO1B, ESPL1, ESPN, ETV5, EYA1, FAM13A, FAM167A, FAM171B, FAM184A, FAR2, FARP1, FBXL16, FBXO5, FCGBP, FGF18, FGF9, FGFR2, FHOD3, FIG4, FLRT1, FMN2, FMO5, FOXA2, FOXJ1, FOXP2, FRAS1, FRMD3, FRMD5, FRY, FRZB, FSD1L, FYN, GAB2, GABRB3, GAD1, GADD45G, GAS6, GCHFR, GCNT3, GDAP1, GFI1, GGT7, GKAP1, GLDN, GLIS3, GLRB, GLS2, GLT8D2, GNA14, GNAO1, GNAQ, GNAZ, GNB4, GNG2, GNG4, GPC3, GPC5, GPC6, GPM6B, GPR137C, GPR158, GPRC5B, GPRIN1, GPSM2, GRAMD2A, GREB1, GRIK1, GRIK2, GRIK3, GRIN2C, GRM8, GSTT2, H1-10, H2AZ2, H3-3A, H3C1, HCN3, HDAC2, HEPACAM2, HES6, HEY1, HEY2, HMGB3, HMGN2, HMGN3, HNRNPA3, HOXA5, HOXA9, HOXB2, HOXB5, HOXB6, HOXB8, HOXC9, HOXD1, HOXD10, HOXD11, HOXD13, HOXD8, HPSE, HRH3, HRK, HS3ST1, HS6ST1, HTR2B, HTR3A, ICA1L, ID2, ID4, IGFBP2, IGFBP5, IGFBPL1, IGSF21, IL17RB, INA, ING1, INHBE, INSM1, INSM2, IP6K3, IQCN, IRAK1BP1, ISL1, ISLR2, ITGA9, IVNS1ABP, JAKMIP1, JAKMIP2, JAM3, JSRP1, KATNAL1, KCNB2, KCNC1, KCNH2, KCNH3, KCNH6, KCNH8, KCNIP3, KCNJ6, KCNK10, KCNK12, KCNK3, KCNK9, KCNMB2, KCNS3, KCTD16, KHDRBS3, KIF19, KIF1A, KIF26A, KIRREL2, KIT, KITLG, KLF11, KLF12, KLHL14, KLHL2, KSR2, L1CAM, LAPTM4B, LCA5, LFNG, LGI2, LGR4, LGR5, LIFR, LIMCH1, LMNB1, LMO3, LMO4, LONRF2, LPCAT1, LPGAT1, LPIN1, LPL, LRATD1, LRATD2, LRP2, LRP4, LRRC10B, LRRC34, LRRCC1, LRRN2, LRRN3, LRTM2, LSAMP, LYPD1, LZTS1, MAF, MAGI2, MAL, MANEAL, MAP1B, MAP2, MAP6, MAPK4, MAPK8IP1, MAPRE2, MARCKS, MARK1, MBD3, MBIP, MBNL3, MCAM, MCF2L, MCOLN3, MDK, MEIS1, MERTK, MET, MEX3B, MGAT5B, MICAL1, MIER1, MLF1, MMP16, MPP1, MRAP2, MRPS21, MTMR11, MTSS1, MTURN, MUC1, MUC16, MYBL1, MYL6B, MYRIP, MYT1, N4BP2L1, NAB1, NALF1, NAV1, NAV2, NBEA, NCAM1, NCOA7, NDST4, NEB, NEK2, NELL1, NELL2, NEO1, NEURL1, NEURL1B, NEUROD4, NEUROG2, NEXMIF, NFASC, NFIA, NFIB, NHS, NICOL1, NINL, NKAIN2, NKX2-1, NLGN1, NMNAT2, NOD1, NOL4, NOS1AP, NOVA1, NPC1L1, NPHS1, NPM2, NPPA, NPPC, NPTX1, NPTXR, NR0B2, NRAS, NRCAM, NRM, NRSN1, NRXN1, NRXN3, NSD2, NUAK1, NUAK2, NUDT3, NUF2, ODAD3, OGDHL, OLFM1, ONECUT2, OPRK1, OSBPL3, OSBPL6, OTULINL, OVOL2, P4HTM, PAFAH1B3, PAM, PARP1, PAX9, PBX3, PCBP3, PCDH20, PCDH7, PCDH8, PCDH9, PCLO, PCM1, PCP4, PCSK1N, PCYT1B, PDE4DIP, PDE5A, PDK4, PDLIM1, PDZRN4, PEG10, PELI2, PER3, PEX5L, PGAP1, PGBD5, PGM2L1, PHACTR3, PHF21B, PHLDB2, PHYHD1, PHYHIPL, PID1, PIP5K1B, PITPNC1, PITPNM2, PKIA, PKIB, PLA2G12B, PLCL2, PLD5, PLEKHA6, PLEKHG4, PLEKHG4B, PLEKHH2, PLLP, PLP2, PLPP2, PLS1, PLXNA2, PLXND1, PMAIP1, PNMA1, PNMA2, POLR3GL, POPDC1, POPDC3, POU3F2, PPM1D, PPM1E, PPM1L, PPP1R1C, PRAF2, PRELID3A, PRKAB1, PRMT8, PROM1, PROX1, PRPH, PRR4, PRSS16, PRTFDC1, PSIP1, PTCHD1, PTPRH, PTPRN2, RAB3IP, RAD21, RADX, RALGPS1, RALYL, RAPGEF5, RAPH1, RASD1, RASEF, RASL11B, RASSF5, RASSF6, RBM38, RBM8A, RBP2, RCAN1, REEP2, RET, REV3L, RFX2, RGS16, RGS17, RHBDL3, RHEBL1, RHOBTB3, RHOJ, RIMBP2, RIMKLA, RIMS2, RIPPLY2, RNF182, RNF183, RNFT2, ROBO1, RPRM, RTBDN, RTL5, RTN2, RUFY3, RUNDC3A, RUNX1T1, SALL2, SAMD12, SATB1, SCAMP5, SCD5, SCG2, SCG3, SCG5, SCGB1D2, SCGB2A1, SCGN, SCN3A, SCN8A, SCN9A, SCNN1A, SCPEP1, SCRN1, SDK1, SEC11C, SELENOW, SEMA6D, SERGEF, SESTD1, SETBP1, SEZ6, SEZ6L, SEZ6L2, SGCB, SGCE, SGIP1, SH3GL2, SHC2, SHISAL1, SIPA1L2, SIX1, SIX2, SLC16A14, SLC17A6, SLC1A4, SLC24A3, SLC26A7, SLC26A9, SLC35D3, SLC35F1, SLC36A4, SLC38A1, SLC45A4, SLC4A11, SLC4A8, SLC60A1, SLC6A20, SLCO3A1, SLCO5A1, SLIT2, SLITRK6, SMAD9, SMOC1, SMPD3, SMPDL3A, SMYD3, SNAP25, SNCA, SNCAIP, SNTG2, SNX30, SOBP, SOX11, SOX2, SOX4, SOX5, SOX6, SPAG11B, SPARC, SPARCL1, SPIRE2, SPMIP6, SPTB, SPX, SRGAP2, SRRM3, SRRM4, SSX2IP, ST18, ST6GAL2, ST6GALNAC4, STARD9, STEAP3, STING1, STK32A, STK33, STMN1, STMN3, STOX1, STX1A, STXBP1, STXBP5L, SULF1, SUSD4, SV2A, SV2B, SVBP, SVOP, SYK, SYN1, SYNGR4, SYP, SYT1, SYT11, SYT13, SYT4, SYTL3, TAGLN3, TAPT1, TBC1D1, TCERG1L, TEAD1, TENT5A, TET1, TFAP2B, TFCP2L1, TFF3, TLCD3B, TLE2, TLE4, TLE5, TLE6, TMEFF1, TMEM100, TMEM108, TMEM116, TMEM145, TMEM150C, TMEM163, TMEM169, TMEM179, TMEM181, TMEM198, TMEM61, TMTC1, TNFRSF11B, TNS1, TOX, TOX3, TP53BP2, TPPP, TPPP3, TRIB2, TRIM67, TRIM9, TRPC1, TSHZ2, TSPAN11, TSPAN12, TSPAN7, TTC39B, TUBA1A, TUBB2B, TUBB3, TULP4, TYMS, UBE2C, UBE2QL1, UBE2S, UBE2T, UCHL1, UCP3, UGT8, UHRF1, UNC13A, UNC5A, UNC80, USP1, VASH1, VAT1L, VEZF1, VGF, VIL1, VIT, VWA5A, WASF1, WDR17, WFDC2, WNT11, XYLT1, ZDHHC13, ZDHHC15, ZDHHC2, ZDHHC22, ZFP37, ZIC2, ZIC5, ZMAT4, ZMYND10, ZNF10, ZNF250, ZNF300, ZNF34, ZNF382, ZNF502, ZNF544, ZNF568, ZNF711, ZNF793, ZP1, ZSWIM5

Column: NIHMS1797327-supplement-2.xlsx-DEGs-Cluster3_VS_Cluster2_DN
Caption: which retained an intact clustering ability when compared with the whole transcriptome (Figure 1A; **Table S1**)
Genes (659): A2ML1, ABCC1, ABHD1, ACADSB, ACER3, ACOT9, ACP3, ACSL1, ACSM1, ACSM3, ADAM32, ADAM9, ADRB1, ADRB2, AGR2, AGRN, AHNAK, AHR, AIFM3, AKAP7, AKR1C1, AKR1C3, AKR1E2, ALDH18A1, ALDH1A3, ALOX15B, AMTN, ANGPTL4, ANKDD1A, ANKRD22, ANO3, ANO7, ANXA1, ANXA3, APOL3, APRT, AQP3, AR, ARHGAP18, ARHGAP28, ARHGAP42, ARHGAP6, ARHGDIB, ARID5B, ARRDC4, ASS1, ATAD1, ATF7IP2, ATP10A, ATP11B, ATP2C2, ATP6V1E2, ATXN1, B3GNT3, B3GNT6, BACE2, BANK1, BCAS1, BCAT1, BCHE, BCL2L14, BHMT2, BICDL2, BLVRA, BMP4, BMP7, BMPR1B, BST2, BTC, BTLA, C19orf33, C1orf116, CA12, CA5B, CAB39L, CALD1, CAMKK2, CAPN14, CASP10, CATSPERB, CBLC, CCL20, CCN1, CCNB3, CCND1, CCND2, CD109, CD163L1, CD40, CD8B, CDA, CDH3, CDK6, CDKL5, CEBPA, CEP290, CES1, CFAP300, CFD, CGREF1, CHCHD10, CHI3L1, CHRM3, CHST15, CKAP4, CLDN10, CLDN8, CLEC2B, CLEC7A, CLIP4, CNGB3, CNN2, CNTD1, CNTN3, COBLL1, COL18A1, COL27A1, COL2A1, COL4A5, COL6A1, COL9A3, COLEC12, COMT, COPZ2, COX7B2, CPAMD8, CPNE5, CREG1, CRISP2, CRISP3, CROT, CRYL1, CSAG2, CSGALNACT1, CST1, CST2, CSTA, CTH, CTSC, CTSH, CTSO, CUX2, CWH43, CXCL10, CXCL11, CYB5R2, CYBRD1, CYP1B1, CYP27A1, CYP39A1, CYP4F11, CYRIA, DDIT4, DDIT4L, DDX43, DDX60, DHRS2, DHRS3, DHRS9, DHX58, DIAPH2, DIO3, DIPK1A, DKK1, DKK3, DNAH8, DNAJC15, DNASE1L3, DNASE2B, DPP4, DSC3, DSG2, DUSP1, DUSP2, DUSP5, ECHDC3, EDN1, EFNA4, EGF, EHD3, EIF1AY, EIF2AK4, ELL2, ELP3, EMB, EML1, EMP1, ENOX1, EPB41L3, EPDR1, EPHA1, EPHX2, EPS8L1, EPSTI1, ERAP2, ERG, ERGIC1, ERP27, ETHE1, EVC, F2R, F2RL3, F5, FAH, FAM133A, FAM241A, FAM3D, FAM9B, FAS, FASN, FBLN2, FBN1, FBXO27, FBXO6, FHL1, FKBP11, FKBP5, FOLH1, FOXQ1, FSTL1, FYB1, GABRA3, GADD45B, GAL, GAS7, GBA3, GBP4, GCAT, GDA, GDF15, GHR, GIMAP2, GINS4, GJB2, GJB3, GLI3, GLIPR2, GLUD1, GPNMB, GPR157, GPRC5D, GREM1, GRTP1, GSTT1, GTSF1, GUCY1A1, GUCY1B1, GYG2, H2AC12, H2AC14, H2AC15, H2AJ, H3C7, HADHA, HERC6, HES1, HFE, HLA-DRB5, HMGCS2, HOXB13, HPN, HS6ST3, HSH2D, HSP90AB1, HSPA12A, HTR2C, HVCN1, ICAM1, ICAM3, IER3, IFI35, IFI44L, IFI6, IFIT1, IFIT3, IFITM1, IFITM2, IFITM3, IGF2BP1, IKZF1, IL13RA2, IL15RA, IL18, IL18R1, IL1R2, IL1RAP, IL20RA, IL20RB, IL27RA, IL4R, IL6R, INAVA, IQGAP2, IRX4, ISG15, ITGA1, ITGA2, ITGA5, ITGB2, ITGB4, ITGB5, ITM2B, ITPR1, ITPRIP, IVD, JAK3, KBTBD11, KDELR3, KDM5D, KIF1C, KIF7, KLF4, KLF9, KLK2, KLK3, KLK4, KLK5, KLRF1, KRT19, KRT20, KRT222, KYNU, LACTB, LAD1, LAMA1, LAMA3, LATS2, LBH, LGALS3, LPAR3, LPAR6, LPCAT2, LPCAT3, LRAT, LRRC8E, LRRK1, LRRK2, LTBP1, LTBR, LY6K, LYPD3, MAGEA1, MAGEA4, MALT1, MAOB, MAP2K6, MAVS, MCC, MCCC2, MCOLN2, MDFI, MDFIC, ME1, MGP, MIPEP, MITF, MLEC, MLKL, MLPH, MLXIPL, MMEL1, MMP10, MMP7, MPP7, MPPED2, MPV17L, MPZL2, MSMB, MSX2, MX1, MX2, MYBPC1, MYC, MYO1G, N4BP2L2, NAP1L2, NDN, NEDD9, NEXN, NFIX, NIPAL2, NKD1, NKX3-1, NLRP2, NME4, NOD2, NOTCH2, NPAS2, NPR1, NPY, NQO1, NQO2, NRIP1, NRK, NUDT11, NUDT2, OAF, OAS1, OAS2, OASL, ODAM, OGT, OOEP, OR2A7, ORAI3, OSMR, P3H2, P3H4, P4HA1, PACSIN3, PAG1, PALMD, PAPSS2, PAQR5, PARP14, PARVB, PCDHB5, PCSK6, PDCD4, PDE4A, PDGFA, PDLIM4, PDZD2, PERM1, PGBD4, PGC, PGCKA1, PHKB, PHLDB3, PIGV, PIK3R1, PIP, PIR, PITX2, PKP1, PLA1A, PLA2G2A, PLA2G4A, PLA2G4F, PLA2G7, PLEKHA2, PLEKHN1, PLIN3, PLPP1, PLPP4, PLPP5, PLTP, PMEPA1, POF1B, POLR3H, POP1, POTEE, POTEG, POTEM, PPEF1, PPM1K, PRAME, PRNP, PRR16, PRRG1, PSCA, PSTPIP2, PTEN, PTGER4, PTGS2, PTK6, PTPN13, PTPN14, PTPN20, PTPRB, PTPRE, PTPRO, PTPRR, PTPRT, PWWP3B, PXDN, RAB27B, RAC2, RADIL, RAET1E, RANBP3L, RASGRP3, RASSF2, RB1, RBPMS2, REST, REXO2, RFLNA, RFPL1, RFPL2, RFX6, RGN, RGS1, RGS10, RGS13, RGS2, RHOD, RHOV, RILPL2, RNASET2, RNF144B, RNF43, RORB, RPL39L, RPS4Y1, RPS4Y2, RSL1D1, S100P, SAGE1, SAMD5, SDR16C5, SEMA3C, SEMA3D, SERINC5, SERPINA1, SERPING1, SERPINI1, SFN, SFT2D1, SGMS1, SH2D4A, SH3KBP1, SHFL, SHLD2, SIAE, SIDT1, SIM2, SLC10A7, SLC12A1, SLC12A2, SLC12A8, SLC16A2, SLC16A5, SLC1A3, SLC23A1, SLC25A37, SLC25A43, SLC27A1, SLC2A10, SLC35F2, SLC39A8, SLC40A1, SLC6A8, SLC7A8, SLC9A2, SLC9A9, SLCO1B3, SLCO2A1, SLFN13, SLFN5, SLIT3, SMAGP, SMO, SNX31, SNX5, SORD, SOSTDC1, SPDEF, SPESP1, SPINK1, SPTLC3, SQOR, SRARP, SRGN, SRPX2, SSX1, ST3GAL6, ST6GALNAC1, STAP2, STEAP1, STEAP2, STEAP4, STYK1, SYNPO2, SYPL1, TAC1, TACC1, TACSTD2, TAF4B, TBX1, TCEA3, TCF15, TDO2, TEAD2, TES, TESMIN, TFPI2, TGFBR2, TGIF2, TGM2, THSD4, TM4SF1, TMBIM1, TMC6, TMCC3, TMCO4, TMEM144, TMEM168, TMEM204, TMEM64, TMEM71, TMEM87A, TMPRSS11E, TMPRSS2, TNFRSF10A, TNFRSF10B, TNFRSF18, TNFRSF21, TNFSF10, TNS4, TPD52L1, TPM4, TPRG1, TRAM1L1, TRAP1, TRIM34, TRIM5, TRPM4, TRPM6, TRPM7, TRPS1, TRPV4, TRPV6, TSLIG3A, TSPAN33, TSPAN5, TSPAN6, TTC22, TUB, TYRP1, UBXN10, UGT2B10, UGT2B11, UGT2B28, UGT2B7, VASN, VAV1, VAV3, VDR, VGLL1, VIPR1, VSIG10L, VSIG2, VSNL1, VSTM2L, WDR72, WIF1, WNT5B, WWTR1, XAF1, XG, YAP1, ZCCHC24, ZFY, ZG16B, ZNF469, ZNF556, ZNRF3, ZYG11A

Column: NIHMS1797327-supplement-5.xlsx-Hugo_Anti_PD1_Nonresponder-Hugo_antiPD1_nonresponder_up_p_05
Caption: in T cell exclusion and YAP-dependent PC progression (Wang et al., 2016; Figure S3D; **Table S4**)
Genes (106): ADAMTS12, ADGRF5, AJAP1, ALDH1L2, ANGPT2, ANO1, APCDD1L, APOM, ARMH4, AXL, BTN2A2, CCDC74A, CCL7, CCN4, CDH1, CDR2L, CELSR2, CFAP61, CILP2, CLMP, COLEC12, CPE, CRLF1, CRYAB, CYP39A1, CYS1, DCSTAMP, DISP2, DKK3, DNM1, EBF4, EDIL3, EGFL6, F2RL3, F3, FABP3, FBLN1, FBLN2, FBN2, FLT1, FOXC2, GEM, GFPT2, GJA5, GPC3, GPR150, GPR84, GRAMD2B, H1-0, HES7, HEYL, HHATL, HOGA1, HOXA11, HSPB2, HTRA3, ID1, IL10, IRX1, ITGA5, ITPRIPL1, JAM2, KCNE4, LAYN, LYSMD2, MARCHF3, MEX3B, MFAP2, MMP2, MMRN1, MRC2, MXRA8, NFIL3, NMU, NXPH3, OLIG1, PAM, PKDCC, PLEKHB1, PPP1R14A, PRR5L, PXDN, RAB17, RAB31, RAB3IP, RASL11B, RASL12, RNF43, SAMD11, SCGB3A1, SH3RF3, SHISAL1, SLC16A3, SLC45A1, SPAG4, STC2, TAC4, TDRD10, TMEM100, TMEM204, TRAF3IP2, TRPC6, TSHZ3, USP2, WDR86, ZNF219

Column: NIHMS1797327-supplement-5.xlsx-Hugo_Anti_PD1_Nonresponder-Hugo_antiPD1_nonresponder_up_p_01
Caption: in T cell exclusion and YAP-dependent PC progression (Wang et al., 2016; Figure S3D; **Table S4**)
Genes (85): ADAMTS12, ADGRF5, AJAP1, ALDH1L2, ANGPT2, ANO1, APCDD1L, ARMH4, AXL, CCDC74A, CCL7, CCN4, CDR2L, CFAP61, CILP2, CLMP, COLEC12, CPE, CRLF1, CYS1, DCSTAMP, DKK3, DNM1, EBF4, EDIL3, EGFL6, F2RL3, F3, FABP3, FBLN1, FBLN2, FBN2, FLT1, FOXC2, GEM, GFPT2, GJA5, GPC3, GPR150, GPR84, H1-0, HES7, HEYL, HOXA11, HTRA3, ID1, IL10, IRX1, ITGA5, ITPRIPL1, JAM2, KCNE4, LAYN, MEX3B, MFAP2, MMP2, MMRN1, MRC2, MXRA8, NFIL3, NMU, NXPH3, PAM, PKDCC, PPP1R14A, PRR5L, PXDN, RAB31, RASL11B, RASL12, SAMD11, SCGB3A1, SH3RF3, SHISAL1, SLC16A3, SLC45A1, SPAG4, STC2, TAC4, TDRD10, TMEM100, TMEM204, TRPC6, TSHZ3, WDR86

Column: NIHMS1797327-supplement-5.xlsx-Henry_Prostate_Lineage-Basal
Caption: in T cell exclusion and YAP-dependent PC progression (Wang et al., 2016; Figure S3D; **Table S4**)
Genes (29): CAV1, CAV2, CCN1, CLU, CRYAB, DEFB1, DKK1, DST, EDN1, F3, FHL2, HBEGF, HSPA1A, HSPA1B, KRT14, KRT15, KRT17, KRT5, MYC, MYL9, PALLD, PHLDA1, RGCC, S100A2, SERPINF1, STK17A, TAGLN, TIMP3, ZFP36L2

Column: NIHMS1797327-supplement-5.xlsx-Henry_Prostate_Lineage-Luminal
Caption: in T cell exclusion and YAP-dependent PC progression (Wang et al., 2016; Figure S3D; **Table S4**)
Genes (67): ABHD2, ACP3, ADIRF, AGR2, ALDH1A3, AZGP1, B2M, BACE2, CD24, CIB1, CLDN3, CPE, DBI, DHRS7, DSC2, ELF3, ELOVL5, FDPS, FXYD3, GADD45B, GOLM1, H2AJ, HMGCS1, IL6ST, INSIG1, JUN, KLK2, KLK3, KLK4, LMO7, MSMB, MT1E, MT1F, MT1G, MT2A, NDRG1, NKX3-1, NPDC1, PLA2G2A, PLPP1, PMEPA1, PPP3CA, PSCA, RAB27B, RASEF, RDH11, RNF144B, RPS27L, SAT1, SEC11C, SERF2, SLC12A2, SLC39A6, SLC44A4, SMIM14, SORD, SPINK1, STEAP2, TFF1, TMC5, TMPRSS2, TPD52, TSC22D1, TSPAN8, TXNIP, UQCRQ, ZG16B

Column: NIHMS1797327-supplement-5.xlsx-Henry_Prostate_Lineage-Neuroendocrine
Caption: in T cell exclusion and YAP-dependent PC progression (Wang et al., 2016; Figure S3D; **Table S4**)
Genes (436): ABCC8, ABHD16A, ABHD3, ABO, ACAD11, ACVR1C, ADARB2, ADCY10, ADCY2, AGR3, AIDA, AMACR, ANK1, ANK2, AOC1, AOX1, AP3B2, APLP1, ARAP1, ARHGAP24, ARHGDIG, ARHGEF33, ARHGEF9, ARRDC3, ARSA, ASCL1, ASCL5, ASGR2, ASPNAT, ATG9B, ATP6V0E2, ATP6V1G1, ATP6V1G2, AZGP1, B3GALT2, B3GAT1, BASP1, BEST3, BEX1, BRINP3, BSN, C11orf16, C12orf56, C12orf71, C1QL1, C1orf210, C2CD4A, C2CD4B, C2orf72, C5orf46, CA7, CA8, CACNA1A, CACNA1H, CADPS, CALCA, CAMK2N1, CBLB, CBX7, CCDC110, CCDC154, CCDC170, CCDC181, CCDC187, CCP110, CD24, CDK5R2, CELF3, CEND1, CEP15, CFC1, CFTR, CGA, CHGA, CHGB, CHN1, CHN2, CIAO2A, CIMIP2C, CLDN3, CLGN, CNMD, CNTNAP2, COL9A2, COXFA4L2, CPE, CRACDL, CRMP1, CRY2, CSDC2, CST1, CXCR5, CXXC4, DAB1, DDC, DEPP1, DEUP1, DHDH, DNAJC12, DNASE1L3, DOCK11, DOK6, DOP1A, DPP4, DPYSL3, DTNA, DUSP26, DYNC1I1, EAF2, EEIG1, EFCAB12, EFR3B, ELAPOR1, ELAVL3, ELAVL4, ENO2, EPHA4, EPHB1, ERBB4, ERC2, ERCC4, ERICH3, ESPL1, ESPN, FAM131B, FAM131C, FGF14, FGL1, FIBCD1, FOCAD, FOXA2, FXYD6, GABRR1, GALR1, GALR2, GARIN5A, GDPD5, GJA3, GOLGA7B, GPER1, GPHRA, GPR173, GPR55, GPRIN1, GREB1, GRIK4, GRIN3A, GRP, GSTA4, GUCA2B, GUF1, HCN2, HEPACAM2, HES6, HID1, HLTF, HOXB2, HOXB3, HOXB6, HOXB8, HSF2, HSH2D, HTR3C, ICA1L, IFI6, IGFBP5, IL20RA, ILDR1, INA, INSM1, IQSEC3, ISX, ITGAM, IZUMO4, JAKMIP1, JAKMIP2, KCNAB1, KCNB2, KCNG3, KCNH2, KCNH3, KCNH6, KCNJ12, KCNJ6, KCNK12, KDELR3, KIF1A, KIF5C, KISS1R, KLHL25, KLHL32, KLK12, KRT20, KRT40, KSR2, LCN15, LCORL, LDLRAD1, LDLRAD4, LINGO2, LOX, LRP2BP, LRRC24, LRRN3, LY6H, LYL1, MAGED1, MAGEE1, MAL, MAOB, MAP1A, MAP1B, MAP7D2, MAP9, MAPK12, MAZ, MB, MBOAT2, MCF2L2, MFN1, MGARP, MICAL1, MLLT11, MN1, MORN5, MRAP2, MROH2A, MS4A8, MYB, MYEF2, MYO18A, NAA40, NAAA, NDST4, NEBL, NELL1, NELL2, NGF, NICOL1, NKAIN2, NKAIN3, NLGN4X, NLRP1, NOL4, NOS1AP, NPDC1, NPPA, NPTX2, NR0B2, NRCAM, NRL, NRSN1, NRTN, NRXN1, NXPH3, OPRK1, OR51E1, OR51E2, P2RX6, PCDH17, PCDHB15, PCDHGA3, PCLO, PCSK1, PCSK1N, PCSK2, PDE6A, PEG10, PEX5L, PGAM2, PHGR1, PIP4P2, PIPOX, PKD2L1, PKIB, PLA2G2C, PLAC8, PLEKHB1, PLEKHH1, PLPP6, PLXNC1, PNMA1, PNMA8A, POMK, POPDC2, POPDC3, PPFIA2, PPM1H, PRELID3A, PRKACB, PROX1, PRR36, PRUNE2, PSD, PTPN22, PTPRN, PTPRN2, QDPR, QPCT, QRFP, RAB26, RAB39B, RAB3B, RANBP3L, RASA3, RBFOX1, RECQL4, RET, RETREG1, RGL3, RGS11, RGS4, RGS7, RHBDD2, RIIAD1, RIMBP2, RIMKLA, RIPPLY2, RLN2, RNF182, RNF41, RPH3AL, RSAD2, SALL2, SATB2, SCG2, SCG3, SCG5, SCGN, SCN3A, SCN9A, SEC11C, SEC14L1, SEMA3D, SEPSECS, SERPINA11, SHANK3, SHISA8, SHISAL1, SKAP1, SLC18A1, SLC25A34, SLC26A4, SLC29A4, SLC35D3, SLC35E2B, SLC36A1, SLC38A11, SLC46A3, SLC7A14, SLC8A1, SLITRK6, SMCO4, SMIM24, SMOC2, SNAP25, SNCAIP, SORCS1, SOX2, SOX5, SPAG5, SPINK14, SPMAP1, SPOCK1, SPX, SRPK3, SRRM4, ST18, ST8SIA5, STMN2, SV2A, SYN1, SYN2, SYN3, SYP, SYT1, SYT11, SYT13, SYT14, SYT4, SYT5, TAAR1, TACC2, TAGLN3, TAMALIN, TEKT4, TFF3, TGM3, THSD7A, TIMM22, TIMP2, TIRAP, TLCD3B, TMEM176A, TMEM176B, TMEM178A, TMEM260, TMEM59L, TMEM61, TNFSF14, TOX, TPD52, TPH1, TPPP3, TREM1, TRIM9, TTLL10, TTLL7, TUBA4B, TUBB2B, UCHL1, UCN, UCN3, UCP2, UNC79, USH1C, USP54, VEGFB, VPS33A, WHRN, WNK4, XKR6, YPEL4, ZACN, ZBP1, ZBTB18, ZBTB37, ZKSCAN3, ZNF385B, ZNF446, ZNF548, ZNF571, ZNF585A, ZNF98, ZSWIM3, ZSWIM5

Column: NIHMS1797327-supplement-5.xlsx-Henry_Prostate_Lineage-Club
Caption: in T cell exclusion and YAP-dependent PC progression (Wang et al., 2016; Figure S3D; **Table S4**)
Genes (68): ADGRF1, ADIRF, AGR2, AGR3, ANKRD36C, ASS1, AZGP1, B2M, BIK, CD24, CD74, CEACAM5, CEACAM6, CLDN3, COXFA4L3, CP, CRABP2, CXCL17, CXCL6, CYP1B1, CYP3A5, DUOXA2, DUSP5, ELF3, FAM3D, FCGBP, FOXO3, FTH1, GDF15, GLUL, GPRC5A, GPX2, HLA-DRA, HLA-DRB1, HLA-DRB5, HPGD, LCN2, MAL2, MGST1, MMP7, OLFM4, PDZK1IP1, PI3, PIGR, PPDPF, PSCA, RAB11FIP1, RARRES1, REEP3, RHOV, S100A6, S100P, SAA1, SCCPDH, SCGB3A1, SLPI, SMIM31, SPINK1, SRD5A3, TFF1, TMEM165, TMEM45B, TMSB4X, TSPAN3, TXNIP, VSIG2, WFDC2, ZG16B

Column: NIHMS1797327-supplement-5.xlsx-Henry_Prostate_Lineage-Hillock
Caption: in T cell exclusion and YAP-dependent PC progression (Wang et al., 2016; Figure S3D; **Table S4**)
Genes (54): ADGRF1, ADIRF, AKR1C1, AKR1C2, APOBEC3A, AQP3, AREG, ASS1, BBLN, CCL20, CDKN2B, CLCA4, CLDN3, CLDN4, CLDN7, COXFA4L3, CSTB, CXCL17, DAPP1, DDIT4, DHRS9, DUOXA2, DUSP5, ELF3, EMP1, GDF15, GPRC5A, GPX2, HEBP2, HPGD, IGFBP3, IL1RN, KRT13, LYPD3, MAL2, MGST1, MUC4, OAF, OAS1, OLFM4, PIM1, PLAUR, PPARG, PSCA, RAB11FIP1, S100A9, S100P, SDC1, SDCBP2, SERPINB1, SNCG, TMPRSS4, TMSB4X, TRIM31

Column: NIHMS1797327-supplement-5.xlsx-Henry_Prostate_Lineage-Smooth_muscle
Caption: in T cell exclusion and YAP-dependent PC progression (Wang et al., 2016; Figure S3D; **Table S4**)
Genes (99): ACTA2, ACTG2, ADAMTS1, ADAMTS4, ADIRF, ADRA2A, APOLD1, ATF3, BCAM, BGN, C11orf96, CALD1, CAVIN3, CCDC107, CKB, CNN1, COXFA4, COXFA4L2, CPE, CPM, CREM, CRISPLD2, CRYAB, CSRP1, DES, DSTN, ECRG4, EFHD1, EPAS1, EPS8, FHL1, FLNA, FOXC2, FRZB, FXYD1, GADD45B, GJA4, GPX3, HES4, HSPB1, ID4, IGFBP6, ISYNA1, JUNB, KCNE4, KIAA0040, KLF9, LBH, LGI4, LMOD1, LPP, MAP1B, MAT2A, MFGE8, MT1A, MT1E, MT1M, MT1X, MT2A, MTHFD2, MYC, MYH11, MYL6, MYL9, MYLK, NDUFS2, NOTCH3, NR4A1, PALLD, PCP4, PDGFRB, PDK4, PDLIM3, PLN, PPP1R14A, PTP4A3, RCAN2, RGS16, RGS5, RHOB, RRAD, S100A4, SH3BGRL, SLC25A4, SMTN, SOD3, SORBS2, STEAP4, SYNM, SYNPO2, TAGLN, TCEAL4, TIMP3, TINAGL1, TPM1, TPM2, TPPP3, ZFHX3, ZNF331

Column: NIHMS1797327-supplement-5.xlsx-Henry_Prostate_Lineage-Fibroblast
Caption: in T cell exclusion and YAP-dependent PC progression (Wang et al., 2016; Figure S3D; **Table S4**)
Genes (123): ADM, AEBP1, AKAP12, AKR1C1, ANXA5, APOD, APOE, ARSG, BNIP3L, BTG3, C1R, C1S, C7, CCDC80, CCK, CCN1, CCND1, CEBPB, CFD, CFH, CLMP, COL6A1, COL6A2, COL6A3, CREB5, CRYAB, CST3, CTSK, CXCL1, CXCL8, DCN, DKK1, DKK3, DNAJB9, DPT, EFEMP1, EMP3, FBLN1, FBLN2, FGF2, FGF7, FGFR1, FST, FSTL1, FXYD6, G0S2, GEM, GPM6B, GPRC5A, GSN, GSTM3, GSTO1, HERPUD1, HSD11B1, HSPA5, IER3, IGF1, IGFBP2, IGFBP5, IGFBP6, IL32, IL33, IL6, INHBA, KCNK1, LAPTM4A, LGALS3BP, LIF, LMO4, LPAR1, LTBP4, LUM, MATN2, MFAP4, MGP, MGST1, MMP2, MPZL1, MT2A, NBL1, OAF, OSBPL8, PCOLCE, PCOLCE2, PDGFRA, PDPN, PID1, PLAT, PLIN2, PLPP3, PRELP, PRRX1, PTGDS, PTGS2, PTN, RARRES1, RARRES2, REEP5, RHOBTB3, RHOQ, RND3, SDC2, SERPINE2, SERPINF1, SERPING1, SFRP1, SFRP2, SLC39A14, SNCA, SOD3, SPOCK3, SPON2, TFPI, TFPI2, THAP2, THBS1, THBS2, TIMP1, TNFAIP6, TNFRSF12A, TWIST2, UAP1, UFM1

Column: NIHMS1797327-supplement-5.xlsx-Henry_Prostate_Lineage-Endothelia
Caption: in T cell exclusion and YAP-dependent PC progression (Wang et al., 2016; Figure S3D; **Table S4**)
Genes (109): ACKR1, ADAMTS9, ADGRL4, ANGPT2, AP1S2, APP, AQP1, ARPC1B, ARPC5L, ASPH, ATP1A1, BACE2, C2CD4B, CALCRL, CARHSP1, CD200, CD59, CD74, CD93, CDC37, CDC42EP3, CFLAR, CLDN5, CNKSR3, CRIP2, CSF3, CXCL2, DUSP23, DUSP6, EGFL7, EMCN, ENG, ESAM, ETS2, FAM241A, FKBP1A, FLT1, FXYD5, GJA1, GNG11, HLA-B, HLA-DRB1, HLA-DRB5, HLA-E, HMOX1, HSPG2, ICAM1, IFI27, IL3RA, INSR, ITM2A, LCN6, LMO2, LUZP1, MCTP1, MGST2, MMP1, MRPL33, MSN, MYL12A, NDRG1, NHERF2, NOP10, NPDC1, NQO1, PDLIM1, PECAM1, PGF, PLVAP, PNP, PPFIBP1, PRSS23, RAB13, RAI14, RAMP2, RAMP3, RCAN1, RDX, RHOC, RNASE1, RND1, S100A10, SEC14L1, SELE, SH3BGRL3, SLC7A11, SOCS3, SOX17, SPRY1, SQSTM1, STC1, SWAP70, TCF4, THBD, TM4SF1, TM4SF18, TMEM255B, TMSB10, TPM3, TSC22D1, TSPAN7, TXN, TXNRD1, UBE2J1, UPP1, VWF, WWTR1, ZEB1, ZNF385D

Column: NIHMS1797327-supplement-5.xlsx-Henry_Prostate_Lineage-Leukocytes
Caption: in T cell exclusion and YAP-dependent PC progression (Wang et al., 2016; Figure S3D; **Table S4**)
Genes (135): ACSL1, AIF1, ALOX5AP, ANXA1, AREG, ARHGDIB, ARL4C, ARPC3, ARRB2, ASAH1, BASP1, BCL2A1, C1QA, C1QB, C1QC, C1orf162, C5AR1, CACYBP, CALHM6, CAPG, CCL3, CCL3L3, CCL4, CCL4L2, CCR7, CD163, CD37, CD48, CD53, CD68, CD74, CD83, CHCHD10, CMTM6, CORO1A, COTL1, COXFA4L3, CTSB, CTSD, CTSH, CTSS, CTSZ, CXCL16, CXCR4, CYBA, CYRIB, CYTIP, DNAJA4, DNAJB1, DNAJB6, DOK2, DUSP2, EREG, EVI2A, EVI2B, EZR, FABP5, FCER1G, FCGR2A, FGL2, FYB1, GPR183, GPSM3, GPX1, GRN, HCLS1, HCST, HLA-DMA, HLA-DMB, HLA-DPA1, HLA-DPB1, HLA-DQA1, HLA-DQB1, HLA-DRA, HLA-DRB1, HLA-DRB5, HSP90AA1, HSPA1A, HSPA6, HSPD1, HSPE1, HSPH1, ID2, IER5, IL1B, IL1R2, ITGAX, ITGB2, KLF6, KYNU, LAPTM5, LCP1, LIPA, LSP1, LST1, LYZ, MAFB, MS4A4A, MS4A6A, MS4A7, MXD1, NINJ1, NPC2, OGFRL1, OLR1, PDE4DIP, PLAUR, PLEK, PSAP, PTPRC, REL, RGS1, RGS10, RGS2, RIPK2, RNASE6, RNASET2, RNF130, RNF144B, S100A9, SAMSN1, SAT1, SERPINB9, SMAP2, SPI1, SRGN, TAOK3, TSC22D3, TXNIP, TYMP, TYROBP, UCP2, VAMP8, VSIG4, ZFAND2A

Column: NIHMS1797327-supplement-5.xlsx-Henry_Prostate_Lineage-Stress
Caption: in T cell exclusion and YAP-dependent PC progression (Wang et al., 2016; Figure S3D; **Table S4**)
Genes (13): ATF3, DNAJB1, EGR1, FOS, GADD45B, HES1, IER2, JUN, JUNB, NR4A1, RHOB, UBC, ZFP36

Column: NIHMS1797327-supplement-5.xlsx-Prostate_Lineage_Others-Barros-Silva_Basal
Caption: in T cell exclusion and YAP-dependent PC progression (Wang et al., 2016; Figure S3D; **Table S4**)
Genes (6): BCAM, ICAM1, IFITM1, ITGA1, KRT14, KRT5

Column: NIHMS1797327-supplement-5.xlsx-Prostate_Lineage_Others-Barros-Silva_Luminal
Caption: in T cell exclusion and YAP-dependent PC progression (Wang et al., 2016; Figure S3D; **Table S4**)
Genes (9): ALCAM, BEX3, BSG, CD164, CD24, CD68, EPCAM, KRT18, NKX3-1

Column: NIHMS1797327-supplement-5.xlsx-Prostate_Lineage_Others-Barros-Silva_Bi-lineage
Caption: in T cell exclusion and YAP-dependent PC progression (Wang et al., 2016; Figure S3D; **Table S4**)
Genes (24): ADAM10, CD14, CD38, CD74, CD9, CDCP1, ENPP1, F3, FGFR2, FGFR3, IGF1R, IGSF3, ITGA2, ITGA5, ITGAV, ITGB4, LY6D, LY6S, PLAUR, PTGFRN, SDC1, TACSTD2, TNFRSF4, TNFRSF8
